Paper: PMC7448979
Source: Rummagene, which extracts columns of genes from supplementary tables. Genes are given as human symbols even where the study used another organism, and not in the table's order.

Column: 13020_2020_369_MOESM10_ESM.xls-Sheet1-Compounds
Caption: interactions (Additional file 9: Table S9) and 191 pairs of compound-target interactions (Additional file **10**)  Additional file 10: Table S10. Compound-target interactions predicted based on simple inference model
Genes (16): BBS9, C12orf57, C2, C3, C6, C7, C9, CKLF, CNOT11, MIEN1, NUCLEOLIN, POLR3E, POLR3F, POLR3G, POLR3H, TBL1XR1

Column: 13020_2020_369_MOESM8_ESM.xls-Sheet1-Compounds
Caption: removal of existing and reduplicative data, 24 pairs of compound-cardiovascular disease interactions (Additional file **8**)  Additional file 8: Table S8. Compound-cardiovascular disease interactions predicted based on simple inference model
Genes (5): BBS9, C12orf57, CNOT11, POLR3E, POLR3F
